Source: Rummagene, which extracts columns of genes from supplementary tables. Genes are given as human symbols even where the study used another organism, and not in the table's order.

Genes (5): LILRB1, LILRB4, LILRB2, LILRB3, LILRB5
Column: ltaf009.nxml-Table_2-Receptor

Paper: PMC12084764
